Source: Rummagene, which extracts columns of genes from supplementary tables. Genes are given as human symbols even where the study used another organism, and not in the table's order.

Genes (10): H2AC6, H2AC8, H2BC5, H3C12, H3C13, H4C6, KDR, POLR2G, UQCR10, VWF
Column: 41598_2025_Article_18018.nxml-Table_1-Name

Genes (10): CD44, CDK1, COL1A1, COL1A2, COL3A1, COL5A1, COL6A1, COL6A2, FN1, IL1B
Column: 41598_2025_Article_18018.nxml-Table_2-Name

Genes (180): ABLIM1, ACSL1, ACTC1, ADAMTS9, ADCY4, ADGRA3, ADGRB3, ANGPTL4, ANKRD36B, APCDD1, APOBEC3B, ASF1B, B3GALT2, B4GALT6, BLID, BLM, BMP6, BNC1, BST2, BTG2, CALCRL, CCDC144A, CCDC15, CCL2, CCNB1, CCNB2, CDC25C, CDCA5, CDCA8, CDK1, CDKN3, CENPA, CENPH, CENPU, CENPV, CFI, CHAF1B, CHST1, CLMP, COL15A1, COL8A1, COQ3, CTSO, CYP19A1, CYP1B1, CYP27A1, DCLK1, DDIAS, DHRS9, DNAH8, EIF4E3, EMG1, EMP2, ENTPD1, ERV3-1, ETV4, EXOSC2, EXOSC8, FANCD2, FANCI, FBXO5, FEN1, FGL2, FLNC, FRY, GATA3, GBP2, GBP4, GINS2, GK, GMNN, GRAMD2B, H1-5, H2AC15, H2AC21, HES1, ICA1, IFI27, IFI44L, INSIG1, IQGAP3, IRS1, KDR, KIF18B, KLHL24, LCP1, LIPG, LPAR1, LY6K, MATN2, MGP, MGST1, MMRN1, MND1, MTFR2, MYF6, NAA11, NCKAP5, NEDD9, NEK2, NGDN, NMI, NOTCH2, OIP5, PCDH1, PDCD4, PDLIM3, PIK3C2B, PKIB, PLA1A, PLA2G4C, PLA2R1, PLEKHG1, PNPLA3, POLE2, PREX2, PRIM1, PRRX1, PTCH2, PTER, PTPRB, PTTG1, PYGO1, RAB3B, RAB3C, RABL2A, RAD51, RALGAPA1, RASGRP3, RASSF2, RELN, RFC2, RGS7, RHOB, RIMKLB, RSRP1, SAMD5, SELP, SEMA7A, SERPINB9, SH3BGRL2, SH3BP5, SLC41A2, SLCO2A1, SNRPN, SPAG5, SPOCK1, STAMBPL1, STEAP3, STING1, SULF1, SULF2, TAS2R20, TBC1D3, TBC1D3F, TCP11L2, TFEC, TMC7, TMEM117, TMEM140, TMEM97, TNC, TNFSF10, TNIK, TP53INP1, TRHDE, TRIM52, TRIP13, TSHZ3, TSPAN15, TTLL3, UBASH3B, UBE2T, VASH1, VWA5A, VWF, WDR76, ZEB2, ZNF117, ZNF462
Column: 41598_2025_18018_MOESM2_ESM.xlsx-S3-Table_S3_Differential_Expression_result_for_the_dataset_GSE103552

Genes (202): ABLIM1, ACKR3, ACVRL1, ADCY4, AIF1L, ALDH1A1, ANGPT2, ANKS1A, AP1S2, APOL3, ART4, ASGR1, ATF6, BACE2, BMP4, BMX, C1QTNF5, C2CD2, C2CD4B, CALCRL, CAPZA2, CAV1, CD34, CFI, CHST15, CLDN5, COLEC12, CPE, CPXM2, CYYR1, DACH1, DAPK1, DIPK1B, DOCK9, EFNA1, EFNB2, ELAPOR2, EPAS1, ETS2, EXOC6, F11R, FAM110D, FAM111A, FAM124B, FGD5, FLI1, FLOT2, FLRT2, FOXC1, FOXO1, FXYD6, GALNT1, GARRE1, GBP2, GBP4, GCA, GDPD5, GFOD1, GIMAP1, GIMAP2, GIMAP4, GIMAP6, GIMAP7, GIMAP8, GJA4, GMPR, GNG11, GPR162, GSDMD, GSTT1, HERC1, HERC2, HHEX, HLA-E, HMOX1, HOXA9, HSPG2, IFIH1, IGFBP2, IL32, IPO11, JUP, KCNH6, KCNJ2, KCTD12, KIAA1671, KLRG1, LAP3, LDB2, LGALS9, LMO2, LPAR6, LPCAT2, LRIG1, LRRC8C, LTA4H, LXN, MANSC1, MAP3K11, MDK, MEGF6, MEOX2, MICB, MIX23, MTUS1, MYH10, MYLIP, MYO1D, MYO5C, NAXE, NOS3, NOTCH1, NTN4, P2RX4, PALD1, PALMD, PARP14, PCDH12, PDE4B, PDGFB, PDLIM1, PHACTR2, PIEZO1, PIK3C2B, PIM3, PIR, PLAAT3, PLCG2, PLD1, PPM1F, PPP1R16B, PRCP, PRICKLE1, PRKCH, PRPSAP1, PRTFDC1, RAB15, RASGRP3, RASSF2, RBPMS2, RDX, RGL1, RHOJ, RNASE1, RNF144B, S100A16, S1PR1, SAMD9L, SCARA3, SEC14L1, SGSM2, SH3D19, SH3TC1, SHE, SIRPA, SLC25A29, SLC30A3, SLC40A1, SLC7A7, SLFN11, SNCAIP, SOX17, SOX7, SPINT2, SPNS2, ST6GAL1, STAT1, STEAP1, STING1, TACC1, TBC1D4, TCF4, TCN2, TECPR1, TFPI, TGFBR2, TIE1, TIPE1, TLE2, TMEM106C, TMEM123, TMEM140, TMEM44, TMEM88, TNFRSF14, TNFRSF1B, TNFSF10, TRIM47, TSPAN7, TSPAN8, TXNDC5, VAMP5, VAMP8, VASH1, WARS1, WASF3, WSB1, WSCD1, ZDHHC14, ZNF22, ZSCAN16, ZSCAN31
Column: 41598_2025_18018_MOESM2_ESM.xlsx-S4-Table_S4_List_of_Significant_DEGs_Up_and_Down_and_the_Unique_genes_after_taking_their_union

Genes (93): ABLIM1, ADAMTS9, ADCY4, ANGPTL4, ANKRD36B, APCDD1, B3GALT2, BLID, BMP6, BST2, BTG2, CALCRL, CCDC144A, CCL2, CFI, CHST1, COL15A1, COL8A1, CTSO, CYP19A1, CYP1B1, CYP27A1, DCLK1, DHRS9, DNAH8, EIF4E3, ENTPD1, ERV3-1, FGL2, FRY, GATA3, GBP2, GBP4, HES1, ICA1, IFI27, IFI44L, KDR, KLHL24, MATN2, MGP, MMRN1, NAA11, NCKAP5, NEDD9, PCDH1, PDCD4, PDLIM3, PIK3C2B, PLA1A, PLA2G4C, PLA2R1, PLEKHG1, PREX2, PTPRB, RAB3C, RALGAPA1, RASGRP3, RASSF2, RHOB, RIMKLB, RSRP1, SAMD5, SELP, SERPINB9, SH3BGRL2, SH3BP5, SLC41A2, SLCO2A1, SNRPN, SPOCK1, STING1, SULF1, SULF2, TAS2R20, TBC1D3, TBC1D3F, TCP11L2, TFEC, TMC7, TMEM117, TMEM140, TNFSF10, TNIK, TP53INP1, TRIM52, TSPAN15, TTLL3, VASH1, VWA5A, VWF, ZEB2, ZNF117
Column: 41598_2025_18018_MOESM2_ESM.xlsx-S4-Unnamed_1

Genes (104): ACSS1, ACTR3C, AICDA, AKAP19, AKIRIN1, ALAS2, ANO2, BABAM1, BTBD10, CEP85, COQ5, COX17, COX7A2, COX7B, DEPDC1B, DYNLT3, ERVV-1, FABP4, FABP5, FAM3B, FCGBP, FECH, FGF12, GABARAPL2, GDPD1, GET3, GLCE, GLRX5, GNG11, GYPA, GYPB, GYPE, H1-5, H1-6, H2AC12, H2AC21, H2AC25, H2AC4, H2AC6, H2BC17, H2BC5, H3C12, H3C13, H3C15, H3C6, H4C2, H4C4, HNRNPA0, HSBP1, IL36RN, IMPA2, KCNK5, KLHDC3, KLHL8, LMO7, LTAP1, MAP1LC3B, METTL21C, MICU3, MMD, MMUT, MRPL54, MTMR10, NCMAP, NDUFA1, NDUFA6, NDUFB10, NDUFB11, OSTM1, PAGE2, PAGE2B, PHYHIPL, PINK1, PITHD1, POLR2G, PRRG1, PSG2, RBM3, RPL27, RPS6KA6, RRAGC, RRAS2, SELENBP1, SERPINB10, SF3B6, SGTA, SKIC8, SLC18B1, SLC20A1, SLC25A3, SLC4A1, SLIRP, SMIM26, SVBP, TACC2, TAF13, TAS2R43, TRIR, UBE2M, UQCR10, UQCRHL, USP27X, UXT, VAMP8
Column: 41598_2025_18018_MOESM2_ESM.xlsx-S4-Unnamed_2

Genes (384): ABLIM1, ACKR3, ACSS1, ACTR3C, ACVRL1, ADAMTS9, ADCY4, AICDA, AIF1L, AKAP19, AKIRIN1, ALAS2, ALDH1A1, ANGPT2, ANGPTL4, ANKRD36B, ANKS1A, ANO2, AP1S2, APCDD1, APOL3, ART4, ASGR1, ATF6, B3GALT2, BABAM1, BACE2, BLID, BMP4, BMP6, BMX, BST2, BTBD10, BTG2, C1QTNF5, C2CD2, C2CD4B, CALCRL, CAPZA2, CAV1, CCDC144A, CCL2, CD34, CEP85, CFI, CHST1, CHST15, CLDN5, COL15A1, COL8A1, COLEC12, COQ5, COX17, COX7A2, COX7B, CPE, CPXM2, CTSO, CYP19A1, CYP1B1, CYP27A1, CYYR1, DACH1, DAPK1, DCLK1, DEPDC1B, DHRS9, DIPK1B, DNAH8, DOCK9, DYNLT3, EFNA1, EFNB2, EIF4E3, ELAPOR2, ENTPD1, EPAS1, ERV3-1, ERVV-1, ETS2, EXOC6, F11R, FABP4, FABP5, FAM110D, FAM111A, FAM124B, FAM3B, FCGBP, FECH, FGD5, FGF12, FGL2, FLI1, FLOT2, FLRT2, FOXC1, FOXO1, FRY, FXYD6, GABARAPL2, GALNT1, GARRE1, GATA3, GBP2, GBP4, GCA, GDPD1, GDPD5, GET3, GFOD1, GIMAP1, GIMAP2, GIMAP4, GIMAP6, GIMAP7, GIMAP8, GJA4, GLCE, GLRX5, GMPR, GNG11, GPR162, GSDMD, GSTT1, GYPA, GYPB, GYPE, H1-5, H1-6, H2AC12, H2AC21, H2AC25, H2AC4, H2AC6, H2BC17, H2BC5, H3C12, H3C13, H3C15, H3C6, H4C2, H4C4, HERC1, HERC2, HES1, HHEX, HLA-E, HMOX1, HNRNPA0, HOXA9, HSBP1, HSPG2, ICA1, IFI27, IFI44L, IFIH1, IGFBP2, IL32, IL36RN, IMPA2, IPO11, JUP, KCNH6, KCNJ2, KCNK5, KCTD12, KDR, KIAA1671, KLHDC3, KLHL24, KLHL8, KLRG1, LAP3, LDB2, LGALS9, LMO2, LMO7, LPAR6, LPCAT2, LRIG1, LRRC8C, LTA4H, LTAP1, LXN, MANSC1, MAP1LC3B, MAP3K11, MATN2, MDK, MEGF6, MEOX2, METTL21C, MGP, MICB, MICU3, MIX23, MMD, MMRN1, MMUT, MRPL54, MTMR10, MTUS1, MYH10, MYLIP, MYO1D, MYO5C, NAA11, NAXE, NCKAP5, NCMAP, NDUFA1, NDUFA6, NDUFB10, NDUFB11, NEDD9, NOS3, NOTCH1, NTN4, OSTM1, P2RX4, PAGE2, PAGE2B, PALD1, PALMD, PARP14, PCDH1, PCDH12, PDCD4, PDE4B, PDGFB, PDLIM1, PDLIM3, PHACTR2, PHYHIPL, PIEZO1, PIK3C2B, PIM3, PINK1, PIR, PITHD1, PLA1A, PLA2G4C, PLA2R1, PLAAT3, PLCG2, PLD1, PLEKHG1, POLR2G, PPM1F, PPP1R16B, PRCP, PREX2, PRICKLE1, PRKCH, PRPSAP1, PRRG1, PRTFDC1, PSG2, PTPRB, RAB15, RAB3C, RALGAPA1, RASGRP3, RASSF2, RBM3, RBPMS2, RDX, RGL1, RHOB, RHOJ, RIMKLB, RNASE1, RNF144B, RPL27, RPS6KA6, RRAGC, RRAS2, RSRP1, S100A16, S1PR1, SAMD5, SAMD9L, SCARA3, SEC14L1, SELENBP1, SELP, SERPINB10, SERPINB9, SF3B6, SGSM2, SGTA, SH3BGRL2, SH3BP5, SH3D19, SH3TC1, SHE, SIRPA, SKIC8, SLC18B1, SLC20A1, SLC25A29, SLC25A3, SLC30A3, SLC40A1, SLC41A2, SLC4A1, SLC7A7, SLCO2A1, SLFN11, SLIRP, SMIM26, SNCAIP, SNRPN, SOX17, SOX7, SPINT2, SPNS2, SPOCK1, ST6GAL1, STAT1, STEAP1, STING1, SULF1, SULF2, SVBP, TACC1, TACC2, TAF13, TAS2R20, TAS2R43, TBC1D3, TBC1D3F, TBC1D4, TCF4, TCN2, TCP11L2, TECPR1, TFEC, TFPI, TGFBR2, TIE1, TIPE1, TLE2, TMC7, TMEM106C, TMEM117, TMEM123, TMEM140, TMEM44, TMEM88, TNFRSF14, TNFRSF1B, TNFSF10, TNIK, TP53INP1, TRIM47, TRIM52, TRIR, TSPAN15, TSPAN7, TSPAN8, TTLL3, TXNDC5, UBE2M, UQCR10, UQCRHL, USP27X, UXT, VAMP5, VAMP8, VASH1, VWA5A, VWF, WARS1, WASF3, WSB1, WSCD1, ZDHHC14, ZEB2, ZNF117, ZNF22, ZSCAN16, ZSCAN31
Column: 41598_2025_18018_MOESM2_ESM.xlsx-S4-Unnamed_3

Genes (391): ABI3BP, ACBD3, ACSL1, ACTA2, ACTG2, ADAM19, ADAMTS2, ADARB1, ADM2, AEBP1, ALDH1A3, ALDH1L2, ALDH3B1, ALDOC, ALPK2, AMY1A, ANGPT1, ANGPTL4, ANTXR1, ANTXR2, ANXA10, AOX1, APCDD1L, APOE, ASNS, ASS1, AVPI1, B4GALT4, BAG2, BAIAP2L1, BASP1, BCL6, BDKRB1, BHLHE40, BRSK1, C1S, CA12, CALU, CBS, CCDC80, CCND1, CD248, CD44, CD68, CDH2, CDKN1A, CDKN2B, CEBPB, CEBPD, CENPV, CERCAM, CFD, CHI3L1, CHPF, CHSY3, CITED2, CKB, CLEC11A, CLIC3, COL11A1, COL16A1, COL1A1, COL1A2, COL3A1, COL4A2, COL5A1, COL5A2, COL6A1, COL6A2, COL6A3, COL7A1, COQ10B, COXFA4L2, CRABP2, CRISPLD2, CRYAB, CSNK1D, CSPG4, CTHRC1, CTSL, CXXC5, CYB5R2, CYBA, CYGB, DCBLD2, DCN, DDIT3, DDIT4, DDR2, DEPTOR, DKK1, DKK3, DNAJB9, DNLZ, DOCK11, DSE, DSG2, DUSP1, DUSP5, ECM1, ELL2, ELOVL4, EMP3, ENO2, EPS8, ERO1A, ERRFI1, EXT1, F2RL1, FADS1, FAH, FAM162A, FAM167A, FAP, FAT1, FBLN1, FBLN2, FBLN5, FBN2, FKBP10, FKBP5, FN1, FOXD1, FRMD6, FST, FSTL1, FSTL3, FZD2, GADD45A, GAS1, GDF15, GFPT1, GFPT2, GLIPR2, GLRX, GOLT1B, GPC1, GPC4, GPNMB, GREM1, GSDME, GYPC, H2BC12, HAND2, HDDC2, HERPUD1, HEYL, HIF1A, HK2, HOXC6, HOXC8, HOXD11, HS3ST3A1, HSD11B1, HSPB6, IAH1, IFI27L2, IGFBP5, IGFBP6, IGFBP7, IL1B, IL1R1, IRS2, IRX3, ITGA1, ITGA11, ITGA3, ITM2C, ITPRIP, KCNG1, KDELR2, KDELR3, KLF9, KRT19, KRT34, KRT8, LARP6, LAYN, LGALS3BP, LHPP, LIN7B, LMCD1, LOX, LOXL3, LOXL4, LPAR1, LPXN, LRP1, LRRC17, LTBR, LUM, MACROH2A2, MAP1A, MAPK6, MFAP4, MFGE8, MICA, MIOS, MLPH, MMD, MME, MMP23B, MOCOS, MSC, MT1E, MT1G, MT1X, MTHFD2, MXRA8, MYL9, NCOR2, NDUFA10, NEK6, NENF, NFIL3, NIBAN1, NID2, NMB, NNMT, NOTCH3, NPC1, NR2F1, NTM, NUDT11, NUPR1, OAF, OLFML3, OSR1, OXTR, P3H1, P3H2, P4HA1, P4HA2, PALLD, PAMR1, PAPPA, PAPSS2, PCDH18, PCOLCE, PDGFC, PDGFRA, PDGFRB, PDLIM3, PELO, PGM1, PGRMC2, PHLDA3, PID1, PIK3R2, PIM1, PITX1, PITX2, PKDCC, PLAC9, PLAT, PLAUR, PLIN2, PLIN3, PLOD2, PMM1, POFUT2, POSTN, PPP1R15A, PPP1R3C, PRKCA, PRNP, PRR16, PRRX1, PSAT1, PTGDS, PTGER2, PTGES, PTK7, PTX3, PXYLP1, PYGB, PYGL, QPRT, QSOX1, RAB23, RAB31, RABAC1, RCN3, RGS10, RGS17, RGS2, RGS4, RHOQ, RND3, RNF24, ROR2, RPF2, RPL14, S100A11, S100A4, SC5D, SCG5, SCRG1, SDC4, SELENOM, SERPINA3, SERPINE2, SERPINF1, SERPINH1, SERTAD2, SEZ6L2, SFT2D1, SGK1, SH3KBP1, SH3PXD2A, SLC12A8, SLC16A3, SLC1A5, SLC22A15, SLC24A3, SLC2A1, SLC2A3, SLC39A14, SLC3A2, SLC46A3, SLC67A1, SLC7A5, SLITRK4, SMYD3, SNAI2, SOCS1, SORT1, SPARC, SPATS2L, SPON2, SPRED1, SSPN, ST3GAL5, STAMBPL1, STC2, STK39, STMN2, STN1, STXBP5, SUCLG2, SVEP1, TAGLN, TBC1D2, TBX2, TCEA3, TCEAL3, TENT5A, TFPI2, TGFB1I1, TGFBI, THBS2, THRA, THY1, TICAM2, TIMP1, TMEM116, TMEM119, TMEM158, TMEM200A, TMEM45A, TMEM91, TNFAIP3, TNFAIP6, TNFRSF12A, TNS3, TPD52L1, TPM2, TPST1, TRIB3, TRNP1, TRPV2, TSC22D3, TSKU, TUBB2A, TUBB2B, TUSC3, TWIST1, UGDH, UGP2, ULBP2, VASN, VCAM1, VCAN, VEGFA, WIPI1, WNT5A, WNT5B, YARS1, YIF1A, ZFP36, ZNF622
Column: 41598_2025_18018_MOESM2_ESM.xlsx-S4-Unnamed_7

Genes (87): ACSL1, ACTC1, ADGRA3, ADGRB3, APOBEC3B, ASF1B, B4GALT6, BLM, BNC1, CCDC15, CCNB1, CCNB2, CDC25C, CDCA5, CDCA8, CDK1, CDKN3, CENPA, CENPH, CENPU, CENPV, CHAF1B, CLMP, COQ3, DDIAS, EMG1, EMP2, ETV4, EXOSC2, EXOSC8, FANCD2, FANCI, FBXO5, FEN1, FLNC, GINS2, GK, GMNN, GRAMD2B, H1-5, H2AC15, H2AC21, INSIG1, IQGAP3, IRS1, KIF18B, LCP1, LIPG, LPAR1, LY6K, MGST1, MND1, MTFR2, MYF6, NEK2, NGDN, NMI, NOTCH2, OIP5, PKIB, PNPLA3, POLE2, PRIM1, PRRX1, PTCH2, PTER, PTTG1, PYGO1, RAB3B, RABL2A, RAD51, RELN, RFC2, RGS7, SEMA7A, SPAG5, STAMBPL1, STEAP3, TMEM97, TNC, TRHDE, TRIP13, TSHZ3, UBASH3B, UBE2T, WDR76, ZNF462
Column: 41598_2025_18018_MOESM2_ESM.xlsx-S4-Unnamed_8

Genes (209): ABI3BP, ACSL1, ACSL5, ACTA2, ACTG2, ACTN1, ADA2, ADAMTS5, ALDH1A1, APOL6, APOO, AQP9, ARHGEF6, ATP11A, B2M, BCL2A1, BCL6, C1QC, C1orf162, C1orf21, C3, CALD1, CBR1, CCL18, CCL3, CCL4, CCL8, CD248, CD53, CD68, CD74, CD81, CD86, CFH, CHRDL1, CLEC2B, CLEC4E, CLEC7A, CLMP, CPXM1, CRISPLD2, CST7, CTSK, CTSS, CTSW, CXCL10, CXCL11, CXCL13, CXCL9, DAPP1, DCN, DKK1, DSP, DTX3L, EDA2R, EMP1, EMP3, EPS8, ETS2, EVI2B, FCGR2A, FCGR3A, FCGR3B, FGL2, FKBP5, FPR3, GABRA4, GBP1, GBP3, GBP4, GBP5, GLRX, GOLIM4, GPR174, GPR183, GPR32, GPR65, GRHL1, GRK3, GZMA, GZMB, HCAR2, HFE, HLA-A, HLA-B, HLA-C, HLA-DMA, HLA-DPA1, HLA-DQA1, HLA-DQA2, HLA-DQB1, HLA-DRA, HLA-DRB1, HLA-DRB3, HLA-DRB4, HLA-DRB5, HLA-E, HLA-F, HPS3, HRNR, HSD11B1, HSD17B12, HSPB6, HSPH1, HTR2B, ID4, IDO1, IER3, IFI16, IFI44, IFI44L, IFIH1, IFIT3, IFITM1, IGFBP1, IGFBP4, IGFBP5, IGFBP7, IL1RAP, IL2RG, IL33R, INHBA, IRAK3, ITGB8, JCHAIN, KRTAP5-6, LAPTM5, LGALS1, LUM, LYZ, MAP1B, ME1, MEDAG, MGP, MMP12, MMP19, MMRN1, MPHOSPH10, MSN, MTDH, MUC20, MYH11, MYL9, NAIP, NDRG1, NKG7, OAS2, OGN, OMD, OR56B1, P2RY14, P4HA1, PAEP, PARM1, PARP4, PARP9, PDGFRA, PIK3R1, PILRA, PITPNC1, PLEK, PLOD1, PLPP1, PLPP2, PLXDC2, PRELP, PRKD3, PRL, PRNP, PROK1, PTPRC, RBP4, RGS1, RORB, SAMD9, SAMD9L, SAMHD1, SAMSN1, SASH1, SCIMP, SERPING1, SFXN3, SH3BP5, SH3D19, SIGLEC6, SLAMF6, SLAMF7, SLC2A3, SOD2, SPATS2L, SRGN, SRI, ST8SIA4, STAT1, STEAP4, SULF2, TAGLN, TAP1, TAS2R3, TCAF2, TMEM45A, TMEM74B, TNFAIP8, TXNIP, UBE2Q2, WARS1, XAF1, ZEB1, ZFP62
Column: 41598_2025_18018_MOESM2_ESM.xlsx-S4-Unnamed_9

Genes (654): ABI3BP, ACBD3, ACSL1, ACSL5, ACTA2, ACTC1, ACTG2, ACTN1, ADA2, ADAM19, ADAMTS2, ADAMTS5, ADARB1, ADGRA3, ADGRB3, ADM2, AEBP1, ALDH1A1, ALDH1A3, ALDH1L2, ALDH3B1, ALDOC, ALPK2, AMY1A, ANGPT1, ANGPTL4, ANTXR1, ANTXR2, ANXA10, AOX1, APCDD1L, APOBEC3B, APOE, APOL6, APOO, AQP9, ARHGEF6, ASF1B, ASNS, ASS1, ATP11A, AVPI1, B2M, B4GALT4, B4GALT6, BAG2, BAIAP2L1, BASP1, BCL2A1, BCL6, BDKRB1, BHLHE40, BLM, BNC1, BRSK1, C1QC, C1S, C1orf162, C1orf21, C3, CA12, CALD1, CALU, CBR1, CBS, CCDC15, CCDC80, CCL18, CCL3, CCL4, CCL8, CCNB1, CCNB2, CCND1, CD248, CD44, CD53, CD68, CD74, CD81, CD86, CDC25C, CDCA5, CDCA8, CDH2, CDK1, CDKN1A, CDKN2B, CDKN3, CEBPB, CEBPD, CENPA, CENPH, CENPU, CENPV, CERCAM, CFD, CFH, CHAF1B, CHI3L1, CHPF, CHRDL1, CHSY3, CITED2, CKB, CLEC11A, CLEC2B, CLEC4E, CLEC7A, CLIC3, CLMP, COL11A1, COL16A1, COL1A1, COL1A2, COL3A1, COL4A2, COL5A1, COL5A2, COL6A1, COL6A2, COL6A3, COL7A1, COQ10B, COQ3, COXFA4L2, CPXM1, CRABP2, CRISPLD2, CRYAB, CSNK1D, CSPG4, CST7, CTHRC1, CTSK, CTSL, CTSS, CTSW, CXCL10, CXCL11, CXCL13, CXCL9, CXXC5, CYB5R2, CYBA, CYGB, DAPP1, DCBLD2, DCN, DDIAS, DDIT3, DDIT4, DDR2, DEPTOR, DKK1, DKK3, DNAJB9, DNLZ, DOCK11, DSE, DSG2, DSP, DTX3L, DUSP1, DUSP5, ECM1, EDA2R, ELL2, ELOVL4, EMG1, EMP1, EMP2, EMP3, ENO2, EPS8, ERO1A, ERRFI1, ETS2, ETV4, EVI2B, EXOSC2, EXOSC8, EXT1, F2RL1, FADS1, FAH, FAM162A, FAM167A, FANCD2, FANCI, FAP, FAT1, FBLN1, FBLN2, FBLN5, FBN2, FBXO5, FCGR2A, FCGR3A, FCGR3B, FEN1, FGL2, FKBP10, FKBP5, FLNC, FN1, FOXD1, FPR3, FRMD6, FST, FSTL1, FSTL3, FZD2, GABRA4, GADD45A, GAS1, GBP1, GBP3, GBP4, GBP5, GDF15, GFPT1, GFPT2, GINS2, GK, GLIPR2, GLRX, GMNN, GOLIM4, GOLT1B, GPC1, GPC4, GPNMB, GPR174, GPR183, GPR32, GPR65, GRAMD2B, GREM1, GRHL1, GRK3, GSDME, GYPC, GZMA, GZMB, H1-5, H2AC15, H2AC21, H2BC12, HAND2, HCAR2, HDDC2, HERPUD1, HEYL, HFE, HIF1A, HK2, HLA-A, HLA-B, HLA-C, HLA-DMA, HLA-DPA1, HLA-DQA1, HLA-DQA2, HLA-DQB1, HLA-DRA, HLA-DRB1, HLA-DRB3, HLA-DRB4, HLA-DRB5, HLA-E, HLA-F, HOXC6, HOXC8, HOXD11, HPS3, HRNR, HS3ST3A1, HSD11B1, HSD17B12, HSPB6, HSPH1, HTR2B, IAH1, ID4, IDO1, IER3, IFI16, IFI27L2, IFI44, IFI44L, IFIH1, IFIT3, IFITM1, IGFBP1, IGFBP4, IGFBP5, IGFBP6, IGFBP7, IL1B, IL1R1, IL1RAP, IL2RG, IL33R, INHBA, INSIG1, IQGAP3, IRAK3, IRS1, IRS2, IRX3, ITGA1, ITGA11, ITGA3, ITGB8, ITM2C, ITPRIP, JCHAIN, KCNG1, KDELR2, KDELR3, KIF18B, KLF9, KRT19, KRT34, KRT8, KRTAP5-6, LAPTM5, LARP6, LAYN, LCP1, LGALS1, LGALS3BP, LHPP, LIN7B, LIPG, LMCD1, LOX, LOXL3, LOXL4, LPAR1, LPXN, LRP1, LRRC17, LTBR, LUM, LY6K, LYZ, MACROH2A2, MAP1A, MAP1B, MAPK6, ME1, MEDAG, MFAP4, MFGE8, MGP, MGST1, MICA, MIOS, MLPH, MMD, MME, MMP12, MMP19, MMP23B, MMRN1, MND1, MOCOS, MPHOSPH10, MSC, MSN, MT1E, MT1G, MT1X, MTDH, MTFR2, MTHFD2, MUC20, MXRA8, MYF6, MYH11, MYL9, NAIP, NCOR2, NDRG1, NDUFA10, NEK2, NEK6, NENF, NFIL3, NGDN, NIBAN1, NID2, NKG7, NMB, NMI, NNMT, NOTCH2, NOTCH3, NPC1, NR2F1, NTM, NUDT11, NUPR1, OAF, OAS2, OGN, OIP5, OLFML3, OMD, OR56B1, OSR1, OXTR, P2RY14, P3H1, P3H2, P4HA1, P4HA2, PAEP, PALLD, PAMR1, PAPPA, PAPSS2, PARM1, PARP4, PARP9, PCDH18, PCOLCE, PDGFC, PDGFRA, PDGFRB, PDLIM3, PELO, PGM1, PGRMC2, PHLDA3, PID1, PIK3R1, PIK3R2, PILRA, PIM1, PITPNC1, PITX1, PITX2, PKDCC, PKIB, PLAC9, PLAT, PLAUR, PLEK, PLIN2, PLIN3, PLOD1, PLOD2, PLPP1, PLPP2, PLXDC2, PMM1, PNPLA3, POFUT2, POLE2, POSTN, PPP1R15A, PPP1R3C, PRELP, PRIM1, PRKCA, PRKD3, PRL, PRNP, PROK1, PRR16, PRRX1, PSAT1, PTCH2, PTER, PTGDS, PTGER2, PTGES, PTK7, PTPRC, PTTG1, PTX3, PXYLP1, PYGB, PYGL, PYGO1, QPRT, QSOX1, RAB23, RAB31, RAB3B, RABAC1, RABL2A, RAD51, RBP4, RCN3, RELN, RFC2, RGS1, RGS10, RGS17, RGS2, RGS4, RGS7, RHOQ, RND3, RNF24, ROR2, RORB, RPF2, RPL14, S100A11, S100A4, SAMD9, SAMD9L, SAMHD1, SAMSN1, SASH1, SC5D, SCG5, SCIMP, SCRG1, SDC4, SELENOM, SEMA7A, SERPINA3, SERPINE2, SERPINF1, SERPING1, SERPINH1, SERTAD2, SEZ6L2, SFT2D1, SFXN3, SGK1, SH3BP5, SH3D19, SH3KBP1, SH3PXD2A, SIGLEC6, SLAMF6, SLAMF7, SLC12A8, SLC16A3, SLC1A5, SLC22A15, SLC24A3, SLC2A1, SLC2A3, SLC39A14, SLC3A2, SLC46A3, SLC67A1, SLC7A5, SLITRK4, SMYD3, SNAI2, SOCS1, SOD2, SORT1, SPAG5, SPARC, SPATS2L, SPON2, SPRED1, SRGN, SRI, SSPN, ST3GAL5, ST8SIA4, STAMBPL1, STAT1, STC2, STEAP3, STEAP4, STK39, STMN2, STN1, STXBP5, SUCLG2, SULF2, SVEP1, TAGLN, TAP1, TAS2R3, TBC1D2, TBX2, TCAF2, TCEA3, TCEAL3, TENT5A, TFPI2, TGFB1I1, TGFBI, THBS2, THRA, THY1, TICAM2, TIMP1, TMEM116, TMEM119, TMEM158, TMEM200A, TMEM45A, TMEM74B, TMEM91, TMEM97, TNC, TNFAIP3, TNFAIP6, TNFAIP8, TNFRSF12A, TNS3, TPD52L1, TPM2, TPST1, TRHDE, TRIB3, TRIP13, TRNP1, TRPV2, TSC22D3, TSHZ3, TSKU, TUBB2A, TUBB2B, TUSC3, TWIST1, TXNIP, UBASH3B, UBE2Q2, UBE2T, UGDH, UGP2, ULBP2, VASN, VCAM1, VCAN, VEGFA, WARS1, WDR76, WIPI1, WNT5A, WNT5B, XAF1, YARS1, YIF1A, ZEB1, ZFP36, ZFP62, ZNF462, ZNF622
Column: 41598_2025_18018_MOESM2_ESM.xlsx-S4-Unnamed_10

Paper: PMC12464295
